Paper: PMC11266557
Source: Rummagene, which extracts columns of genes from supplementary tables. Genes are given as human symbols even where the study used another organism, and not in the table's order.

Column: 41531_2024_Article_722.nxml-Table_1-Size_bp
Genes (8): DAGLB, GOLGA8A, MUC19, PPP3CA, RNPC3, RXFP1, SLC2A13, ZNF609

Column: 41531_2024_722_MOESM1_ESM.pdf-43-Gene_symbol
Genes (27): ANK2, APC, BCL11B, CD2AP, COMT, CSF2RA, DMPK, DYRK1A, EGR1, EHMT1, FGF10, FOXP1, FOXP2, GCH1, GHRL, GTF2I, HOXD13, IGF1, KCNQ2, LMX1B, MAPT, MC4R, NF1, NKX2-5, NLGN4X, NLRP3, NPAS3

Column: 41531_2024_722_MOESM1_ESM.pdf-43-Gene_symbol_1
Genes (27): A2M, ABCA10, ABCA8, ABCC11, ABCC12, ABHD12B, ABHD14B, ACSBG2, ACSM2A, ACSM2B, ACSM3, ADAM2, ADPRHL1, ADSS1, AHNAK2, AKAP3, ALDH1B1, ANKRD30A, ANKRD35, ANO5, AP1G2, APIP, APOBEC3A, APOBEC3B, ASB15, ASPSCR1, ATP10B

Column: 41531_2024_722_MOESM1_ESM.pdf-44-NSD1
Genes (20): PAX6, PIK3R1, PRKN, PRODH, PTEN, RELN, SATB2, SCN1A, SEMA5A, SHMT1, SNCA, SPR, ST7, TBX1, TCF4, TGFB1, TPM1, TSC1, TSC2, WWOX

Column: 41531_2024_722_MOESM1_ESM.pdf-44-ATP11A
Genes (28): ATP12A, ATP2C2, BPHL, BPIFA3, BTN3A3, BTNL2, BTNL8, BTNL9, C10orf53, C4orf46, C4orf50, C6, CABYR, CAPN9, CARD6, CCDC121, CCDC13, CCDC60, CCDC66, CD180, CD36, CD96, CDH19, CDK11A, CDKL2, CEP15, CIROZ, ECRG4

Column: 41531_2024_722_MOESM1_ESM.pdf-45-CELA1
Genes (29): CEP72, CES1, CES5A, CFHR1, CFHR2, CFHR3, CHD1L, CHIT1, CHPF2, CLCN1, CLYBL, CNKSR1, COL16A1, COL6A2, COL6A5, CPXM2, CROT, CRYGN, CRYZ, CSH1, CTSE, CYP2A6, CYP2C8, CYP2D6, CYP2F1, CYP3A5, CYP4B1, DCDC2B, DCHS2

Column: 41531_2024_722_MOESM1_ESM.pdf-46-DDX60
Genes (29): DEFB126, DENND10, DHDH, DMBT1, DNAH7, DQX1, DUOX2, ECT2L, EFCAB13, EFCAB3, EFCAB5, EFCAB6, ENOSF1, ENPEP, EPPK1, EPX, ERAP1, ERV3-1, EXO5, FAM151A, FAM187B, FAM81B, FCGBP, FCGR2A, FCN3, FLG, FLG2, FMO2, NIBAN3

Column: 41531_2024_722_MOESM1_ESM.pdf-47-FRG2B
Genes (29): FUT2, FUT6, GADL1, GBGT1, GBP3, GBP4, GCFC2, GH2, GJB4, GLB1L2, GMPR, GOLGA8S, GP6, GPATCH2L, GRIN3B, GRK7, GYPB, HELB, HK3, HLA-B, HLA-DPA1, HPSE, HRG, HRNR, IDI2, IFIH1, IFNK, IL17RC, IL3RA

Column: 41531_2024_722_MOESM1_ESM.pdf-48-IQCH
Genes (29): CFAP92, ITIH1, KIAA0753, KIAA1586, KIR3DL1, KLK14, KLK3, KRT4, KRT77, KRT83, LMF2, LMO7, LPA, LRRC39, LRTM1, MANEA, MAP3K4, MAZ, MCF2L, MCOLN3, MGAM, MLANA, MMP10, MOGAT1, MOK, MOXD1, MS4A6A, MST1, SLC67A2

Column: 41531_2024_722_MOESM1_ESM.pdf-49-MUC17
Genes (29): MUC6, MUTYH, MYBBP1A, MYH1, MYH13, MYH8, MYO1A, MYOC, MYOF, NAALAD2, NBPF14, NBPF15, NEIL1, NLRP13, NLRP9, NOP16, NUDT8, OARD1, OBSCN, OCEL1, OR8S1, PAPLN, PDE11A, PDIA2, PGPEP1L, PHRF1, PKD1L2, PKHD1L1, PLA2G2C

Column: 41531_2024_722_MOESM1_ESM.pdf-50-PLA2G4D
Genes (29): PLA2R1, PLEKHG7, PLIN4, PNLIPRP3, POLM, POTEH, PPEF2, PPL, PPP1R3A, PRAMEF2, PRB1, PRB2, PRB4, PSG1, PSG11, PSG4, PSG9, PTCHD3, PTGDR, PXDNL, PZP, RAI1, RERGL, RETSAT, RFPL1, RGPD4, RGS11, RHD, RNF32

Column: 41531_2024_722_MOESM1_ESM.pdf-51-ROPN1B
Genes (28): RP1L1, RPTN, RTKN2, RTP1, SAMD11, SEMG2, SERHL2, SERPINA10, SERPINA9, SERPINB3, SFI1, SIGLEC1, SIGLEC5, SLC17A9, SLC22A10, SLC22A14, SLC22A25, SLC5A4, SLCO1B1, SLFN13, SPATA31A6, SPATA4, SPATC1, SPNS3, SULT1A2, SULT1C4, SYNM, SYTL2

Column: 41531_2024_722_MOESM1_ESM.pdf-52-TAF6
Genes (29): TCF3, TCHHL1, TEKT3, TGM4, THBS4, THEM5, TIGD6, TLR10, TLR5, TMC2, TMEM82, TMIE, TMPRSS7, TNN, TRIM22, TRIM45, TRIM48, TRIM59, TRMT10B, TRMT2A, TTC38, TTN, UGT2B10, UGT2B17, UGT2B28, UMODL1, UNC93A, UPB1, UPK3A

Column: 41531_2024_722_MOESM1_ESM.pdf-53-UPP2
Genes (29): USP45, USP6, VILL, VWA3B, VWA7, WDR27, WDR90, XIRP1, XRRA1, ZAN, ZNF223, ZNF229, ZNF257, ZNF30, ZNF343, ZNF396, ZNF417, ZNF486, ZNF528, ZNF544, ZNF587, ZNF599, ZNF611, ZNF790, ZNF83, ZNF831, ZNF844, ZNF846, ZNF860
